Paper: PMC9039741
Gene lists read by software from the paper's tables and supplementary files (Rummagene). Names were converted to human gene symbols, whatever the organism studied; row order is not kept.

Column: Table_7.XLS-Sheet1-Common_genes_of_dual_RNA-seq_and_AP-MS
Caption: transcriptome, 129 DEGs were found among the host proteins to interact with viral proteins (**Supplementary Table 7**)  Common genes from dual RNA-seq and AP-MS  Click here for additional data file
Genes (126): ATP1A1, TOP1, CTSZ, SLC25A3, DDX27, GDI2, ABCF2, ARHGDIB, SRSF2, HNRNPAB, PGD, EIF2S2, PKM, TRA2A, SLC38A2, SEC61A1, MGST1, SRSF1, CTNNB1, KPNA2, RABGAP1, TP53RK, MIB1, USP10, CORO1C, NIP7, CNOT1, AARS1, STAU1, ARHGDIA, RB1, RPN2, ACOT8, EIF3B, DPYSL3, HNRNPA0, ABCC1, PI4KA, RARS1, SURF4, DECR1, LUC7L2, RRM1, EIF2S3, RAB7A, PSMC2, MAPK1, PTPN2, EMC1, DYNC1LI1, RPN1, PSMA2, MCM2, IDH2, ARF1, TNNC2, SNRPA1, AACS, AFG3L2, IGDCC4, GNL3, USP14, PRPF8, ARF4, PES1, FASN, DCTN4, MRPS35, STRAP, MDH2, TRAP1, LDHB, DNAH1, DCTN5, NPM1, PFKP, DERL1, SRL, TNPO3, SNRPD1, U2AF1, HMGB1, PSMD6, SDR16C5, SCAMP2, SLC25A13, MCM5, HP1BP3, EIF3L, FLNB, CCT2, PHB2, GEMIN5, ANXA6, ACO2, NAP1L1, FKBP4, RBM6, TRIP13, CHD9, RFC2, DDX17, G3BP1, EIF6, CSE1L, ENDOD1, ATP2A2, RUVBL1, YWHAE, MRPS9, CCT5, SFXN1, MATR3, SLC7A5, HDAC3, DGCR8, PDCD6IP, FH, RNF213, NCAPG2, PPEF1, ITSN1, MON2, TBCD, USP5, ARPC1B
